Paper: PMC3583805
Source: Rummagene, which extracts columns of genes from supplementary tables. Genes are given as human symbols even where the study used another organism, and not in the table's order.

Column: 1477-7827-11-3.nxml--Gene_symbol
Caption: protein binding proteins. Results from a selection of these genes are shown in Table **1**  Effects of heat shock on expression of selected genes involved in the heat shock protein responseHSPA1AHSPB11HSPB1HSPH1HSPBP1DNAJC28HSP90AA1HSPA8HSP90AB1HSPE1HSPD1HSPB6HSF1DNAJB12DNAJC25HSF2
Genes (16): HSPA8, HSF1, DNAJB12, DNAJC28, HSPE1, HSF2, HSPB1, HSP90AB1, HSPA1A, HSPH1, HSPB6, IFT25, HSPD1, HSP90AA1, HSPBP1, DNAJC25
